Source: Rummagene, which extracts columns of genes from supplementary tables. Genes are given as human symbols even where the study used another organism, and not in the table's order.

Genes (214): HDAC9, KLHL24, HP1BP3, RAD23B, FBXL17, PHC3, UBR5, CCDC9, HIPK2, MCU, MINDY3, ZMYND8, ZBTB20, ADAMTS17, SETD3, TNNI2, FBRS, FKBP8, PLPBP, EPB41L5, DCUN1D4, SAMD4A, PHIP, ATXN2, ZC3H7B, PUM1, STYXL1, AMOTL1, MRPS35, PHF21A, CORO1C, ASPH, AFF1, SUCLG2, HIPK3, SCLT1, LRP6, EFR3A, SCAF8, UBE2G1, SCMH1, BANP, SP100, XRRA1, NUP54, PSMB1, FGGY, CDYL, DDX3Y, ZFAND6, RALGAPA1, FOXO3, RBM23, ANKRD12, FARSA, DYNC1H1, ARHGAP12, PTP4A2, TMEM138, VAPB, KLHL8, UBAP2, SOS2, GRHPR, EXOC6B, CD99L2, STAC3, RHOT1, MYO10, TNIK, SLC25A16, AUTS2, ATXN10, GPBP1, SSH2, ABHD2, ZKSCAN1, GSE1, USP25, TMCC1, GOLIM4, TDRD3, MIB1, ACVR2A, SLC8A3, PICALM, KY, AMY2B, CDKAL1, SDF4, UGP2, QKI, UBE2K, SMG1, HECTD4, ANKRD17, TPM3, ZNF292, BMPR2, CUX1, WDR20, MED13L, NPHP1, POM121, PAPOLA, FBXW4, NFATC3, SMARCA5, ZFY, NUDC, RNF111, WDR41, RILPL1, N4BP2L2, MLIP, RBM33, UBXN7, MAN1A2, YAF2, ORC4, HERC1, TMEM38B, SAFB2, CAMSAP1, TTBK2, USP28, MYPN, ENGASE, PTPRA, CEP70, RPA1, PSEN1, GUCY1A2, SLTM, RHOBTB3, EHBP1, ZBTB44, BABAM1, CAMK2A, RIMS1, ZNF148, FAM193B, MGA, CPSF6, FNDC3B, ANK1, KMT2C, ATOSA, SMAD5, PYGM, PCMTD1, BRWD1, PTPRM, CLIP1, GIGYF2, KDM1A, NEB, COG2, TULP4, FCHO2, ARID1A, SLC25A26, UBE2R2, MEMO1, ZCCHC2, RSRC1, REV1, TRDN, VAMP3, CFLAR, DYSF, XPO1, RBFOX1, FAM120A, LRRFIP2, HECTD1, ZNF680, RERE, ASXL1, TRIM72, YPEL2, CHD6, ZNF362, PARD3, MB, CCDC126, CAP2, ESYT2, RBM39, RYR1, GAPVD1, CEP85, SPECC1, ZMYM4, ARHGEF12, PHF7, FBXO7, RELL1, TMEM38A, CAPZA1, TBC1D8, CWC22, TIMMDC1, FBXW7, PALLD, UBE3A, PDLIM3, ITGB6, CAMK2D, VWA8, MYOT, ALPK2, HOMER1, BNC2
Column: aging-14-204450-s003.xlsx-Dif_expressed_circRNAs-Unnamed_30
Caption: and Methods, we narrowed the results to only 250 circRNAs (Supplementary Figure 1 and **Supplementary File 3**)

Paper: PMC9831722
